Paper: PMC4409815
Source: Rummagene, which extracts columns of genes from supplementary tables. Genes are given as human symbols even where the study used another organism, and not in the table's order.

Column: pgen.1004855.s015.docx-0-Table_S8_Common_variants_used_to_determine_polygenic_risk_scores_for_association_with_plasma_LDL-C_2
Caption: genome-wide association studies for plasma lipids [47] that were represented on the exome chip (**S8 Table**)  Common variants used to determine polygenic risk scores for association with plasma LDL-C.(DOCX)  Click here for additional data file
Genes (17): LDLRAP1 BRAP MYLIP CETP HFE CILP2 ANGPTL3 HNF1A LPA LDLR APOB PCSK9 NYNRIN DNAH11 HPR GPAM NPC1L1
